Paper: PMC11393457
Gene lists read by software from the paper's tables and supplementary files (Rummagene). Names were converted to human gene symbols, whatever the organism studied; row order is not kept.

Column: 41467_2024_52224_MOESM1_ESM.pdf-0-Unnamed_0
Genes (18): CD19, CD2, CD22, CD24, CD38, CD44, CD5, CD80, CD93, CR2, DLX4, FCER2, FOXP3, PDCD1LG2, PTPRC, SDC1, SPN, TNFRSF13B
